Paper: PMC9040275
Gene lists read by software from the paper's tables and supplementary files (Rummagene). Names were converted to human gene symbols, whatever the organism studied; row order is not kept.

Column: 13073_2022_1042_MOESM2_ESM.xls-Table_S4-Unnamed_5
Caption: of 50 to 1 Mb LOF (deleting exonic regions) CNVs per gene in gnomAD-SV (https://gnomad.broadinstitute.org/downloads/gnomad_v**2**)  Additional file 2: Table S1. Summary of explaining and response variables in the regression analyses. Table S2. Summary of models for relative number of < 1 Mb LOF CNV per gene. Table S3. Mutation rate of < 1 Mb LOF CNV per gene. Table S4. Rare de novo variants in 1,317 YCU samples. Table S5. Calls of < 1 Mb rare de novo deletions in 1,298 YCU samples. Table S6. Calls of < 1 Mb rare de novo deletions in 2,377 SSC probands. Table S7. Results of DNM enrichment analyses in the DNM-enriched 381 genes including ATP6V0C. Table S8. DNMs at the 381 DNM-enriched genes including ATP6V0C. Table S9. Confidence and predicted pathomechanism of in the 52 new DNM-enriched genes. Table S10. TSEA of the 328 known and 34 plausible candidate genes. Table S11. Enrichment analyses of genes specifically expressed in various brain regions and developmental stages in the 328 known and 34 plausible candidate genes. Table S12. Enrichment analyses of genes specifically expressed in co-expression modules in the 328 known and 34 plausible candidate genes. Table S13. Enrichment analyses of GO terms in the 328 known and 34 plausible candidate genes. Table S14. Enrichment analyses of proteins of STRING clusters in the proteins encoded by the 328 known and 34 plausible candidate genes. Table S15. Inputs and results of deep learning analysis
Genes (1625): AOC3 S100A8 GLUL CDC16 ZNF710 FOXC2 OR6C65 ATG4B HIPK2 LIG3 URB1 ZNF268 NISCH WRNIP1 MCM6 DTNBP1 LAMA2 PAK1 KANK1 WDR75 GABRB3 TNFRSF8 LTA4H C7orf25 H2BC12 CCDC149 GPR108 DDX46 C10orf62 ZNF850 TNFRSF11A ABCA3 GPR35 TRIM29 KMT2A DLL1 DDN ATN1 RBM12B ZNF426 CDK13 ZNF90 ABCA9 SLC38A2 ADAD2 PDE6A RBPMS CNOT2 DAPK1 U2SURP KRTAP22-1 TMEM126A BAIAP3 NELL2 ZNF79 HNRNPH2 SEMA6B SLC61A1 CEP350 UPF2 ROBO3 VCX3B ATR IGFN1 OSMR SHOC2 MKRN2 CACNG4 HECW2 DGKG LPAR5 MUC22 RYR2 RBM48 MTMR14 ATP2B2 PODXL2 FAM209A TMEM106B CTR9 ZNF25 ZC4H2 EXD1 CNPY3 DISP1 PCDH19 EXOC3 ARHGAP39 ESCO2 DPPA5 GEMIN4 ATP6V0D1 SCUBE1 TSLIG3C POLR1B ZC3H3 ESR2 DLX1 XPO6 MLLT10 HK1 OR14I1 SNAPC3 HNRNPR GABBR2 TMEM9B OR13H1 PPP2R2A TOB1 NRDE2 RAB3GAP2 VWF CCDC178 SEMG1 UTRN PLXND1 CTNNAL1 FOXE3 SIK1 PCDHB4 RALGAPA2 CACNA1D GSE1 MUC16 TMEM121B FAM53A HSPG2 GPR161 FCHO2 PARD6A BNC1 MROH6 TP53BP1 GID8 GNB5 DNAI2 EFNA2 ZPLD1 RBM26 AKIRIN1 CYP8B1 SEC24B GPT RAMP1 SPNS2 KCNK10 INHBE AGO1 TMEM127 CLPTM1 GPN1 LRP4 DNAH10 NTNG2 RUNX1T1 CPT2 PRPF38B CARS1 NFRKB SULF2 GPRIN3 GUCY2F PROX1 NFKBIZ TCHH FGFR3 FAHD1 MYBPC3 STAU2 GOSR1 NOX5 CCKBR AHNAK2 DOP1A SORBS2 DBH SERPINB7 TNRC18 RIC8B THBS2 IRF8 THOP1 ANKRD12 SURF6 ZNF566 SYNE2 BICDL1 CLN6 DSP ZFR2 RECQL4 CAMK2A GRK1 CDK9 NUTM1 IFT122 XAB2 USP7 HPS1 PTX4 MIOS EIF2B4 LHFPL2 TLE1 TRIM17 TTLL11 GNAI1 SLC47A2 SLC7A11 MSH2 RBM15B RPS6KB2 NAA15 AFF3 ITGB8 PRKACA PRPF40A RP1L1 DCAF11 SRP72 GPR137B RUBCNL CBL SPAG17 TOPBP1 TENM3 HAS1 LCE5A KCNA3 PCK1 SFT2D2 KRT26 GGNBP2 LBR PPP2R3A ACTG1 DACT1 ZFYVE28 BSND TPX2 TMED9 GALNT2 GBP5 PACS1 PI4K2B SCN8A FAM114A2 PHF21A WAC ACSF2 TDRD7 VIPAS39 NFE2L2 TAF7L JRK NBEAL1 ME1 NACC1 PHEX PDCD6IP TTN SLC35G3 MATN2 STAMBPL1 GCC2 CGNL1 HLA-DRB1 SNED1 INVS CORIN ARMC9 COMP SPPL3 NBAS CPA1 ATP6V0A1 KLHL42 TTC21B MTTP FGFR2 SPG11 DLG4 TTF2 OR5K1 ATAD3B SNAI3 DCTN6 LCTL NUS1 UNC5B NDST2 ANO10 ARAP2 HMG20A RGS3 ARRB1 KMT2E TOM1L1 UBA3 MUC4 TUBGCP2 IL1RAPL2 ZMYND8 KCNH7 ROBO4 SNX14 SEMA5B CCDC28B SLC49A3 CST9 JARID2 MAP3K6 NXPH1 TGFB2 SCRN1 NEURL4 FAM219A BRAF RBMX ETS1 FOXI3 ZNF383 YLPM1 OR5H2 SEPTIN3 RAB40C NR4A1 ALMS1 KCNMA1 PIK3R6 MED13 ZNF91 NAV2 NEK8 GP5 STXBP1 TNNT3 ATAD2B MATK NPRL2 CFAP46 HEATR5B SPEN TEX29 NCAPD3 RNF111 LRRC1 PIEZO1 SLC17A7 KCNJ4 RALA ARFGEF2 PSRC1 SPTAN1 MYOM3 PDHA1 KBTBD13 KLC3 PABPC4 HKDC1 ADAMTS18 KRTAP10-7 RAB3GAP1 BRF1 S1PR4 ERI1 KAT6A BLTP1 ZNF462 CUL3 COL19A1 TPD52L3 ADGRE2 KSR1 MAGEC1 KAT6B RPS3 CDT1 SLC24A2 ABHD15 LHX6 MYO1F ARHGAP32 WDR62 CPS1 ZMIZ1 ARID1B ZHX3 SLC35A1 MAGEF1 STAG1 CDK19 SH3RF2 STAB2 C1QTNF8 COL14A1 TUBA1A PIEZO2 MEDAG SLC12A4 RNF213 REEP2 POLN GABRA2 SARS2 AMER2 ATP2B3 TFB1M MECP2 HBG1 HRG PHOSPHO1 SCNN1D CRAMP1 EGFR ZC3H12B MED13L TRIM24 KIRREL3 ETV6 NEMF SMC1A BRD8 DBN1 STX12 ERGIC2 DCAF10 BLTP3A RAB21 MDM2 FIP1L1 ZNF205 UBE2J2 TTC9 WFDC11 ZIC5 SLC22A4 AHCTF1 ZNF354B AFF4 NCOR2 CHERP DNAJC16 KRT6B SNRNP200 MRPL47 OR1F1 CDH10 COL18A1 NCOA1 ENO3 PRPF38A FIBP TRIO FER1L6 BSCL2 TBR1 NPAT CHAMP1 PPCS USF3 XKR6 ADAMTS17 GIPR CHD7 POGZ EP300 MOV10L1 CPNE4 SUSD2 SCARF1 CYP4F11 FAM221A HSPA8 UBR1 DENND2B TADA2B ARHGAP18 ILKAP TNFSF9 GM2A ZFP36 ULK1 PURA NSD1 LRRC37A3 GFY STK10 PCDHA9 NTN1 FGF12 BLTP3B RIC8A VPS39 NES NPHP3 MAGEL2 SCN1A TTC7A SLU7 FASN LRP12 MAPKBP1 KCNB1 CALHM2 CEP170B CTBP2 LMTK2 SERINC2 MGA CCT7 PNPLA6 NR1H4 DNAJA3 FLNC SMARCB1 ACAP2 LMNB2 ADAR SH3BP4 IL12RB2 NOS2 MUC2 REM2 NTRK2 TDRD1 EHD1 LCT PRIMPOL FRMD8 ANAPC1 KAT8 DNAH7 EDNRA ZNF676 NOTCH2 NOL10 TP53BP2 NOS3 GPSM1 H2AC6 ALOX15 PCDH10 DUS1L ZNF609 SCN4A ECI1 WWC1 SAMD1 VPS50 PSG6 KEAP1 RTN4IP1 TRMT1L INO80D GPR20 PCYOX1L ANK3 ZC3H12A FLG KCNQ5 PPID IL33R SCYL2 CCDC136 IFIT3 ADAMTS2 SIPA1 ANKS1B CD81 PNPLA7 LHX5 ATP1A4 EML6 GPX1 TTPAL COL1A1 IKBKB GPHA2 MUC6 NUP210 TRIM14 MAP1A ACACA DENND5B AGTPBP1 FUBP3 CABP7 SUPV3L1 TTBK2 ZEB2 ANP32D FUT2 TIMMDC1 FDPS GRIN1 FCGRT PRPS1L1 CCDC3 NAA30 EIF4ENIF1 WDR24 DCST1 LRRTM3 ZFYVE27 EPHA3 SF3B1 CEBPB PRRC2B AXIN2 PIF1 QSOX2 FBXW5 ATM PRR19 TCERG1 VLDLR HTR5A DUS2 TMEM52 RABEP2 PLXNA1 CCDC171 NEB PKM AMFR ZFP30 MVB12B EMC10 LACTB2 NSD2 ATP2B4 ELF3 GFM1 COX5B AFDN MKX TBCE RANBP9 PCMTD1 DNASE2 FKBP1A CUL2 MROH2B SETD1B SNW1 CDH2 MIB1 CKAP4 HSPA6 KRTAP4-8 TRPM6 CSMD3 DAB2IP POU3F3 CTC1 NDST4 CREBBP SH3TC2 GRK2 CLCN6 RNF183 KCNQ4 TRAF6 GFPT1 PRRX2 KGD4 CERS3 SAMD8 CXXC1 ZNF333 NUP214 AKAP9 PHAF1 DNM1L SCAPER HORMAD1 KCNB2 CREG2 INTS3 SHISAL2A CDK20 PLEKHA3 SMO LPA AHNAK FAM86B1 PTPRG DEFB135 COPS6 KIF5A PSMD1 TFAP2C PKD1L1 KCNN3 WDFY4 ASPH TMEM63B SACS CDHR1 ESRRB KCNT2 BRD9 EIF3H AP3B2 H3C8 SF3B2 PSMD6 ZNF678 ING1 ITGA10 AASDH GAL3ST2 NECAP2 UBXN7 AP2S1 UHRF2 SBK1 XCR1 FXR1 DUOX1 GOLGA2 RPS24 DEF8 LAMB1 MAP7 ARHGEF9 FOXD1 GDF7 PNPLA8 ACTR8 PCNX3 CEP135 ZNF665 MYH2 CD200R1 PTBP1 SLC30A10 CHRNA3 PNLIP KMT2D SMCO2 SYNGAP1 PTCH1 GCAT PIKFYVE METTL1 ULK2 TG COLQ LMTK3 DDX3X ALDH3A2 UBE2O XPO1 LCE1E FLNB CTSH LAMA5 WNK2 INHA SLC32A1 KDM5B KHDRBS2 TMEM145 LHX9 TMEFF2 TTI1 WDR64 TLK2 ZNF292 KRTAP25-1 A2M NSRP1 CAMSAP2 CLINT1 SRPK2 LRRC66 NPHP4 DYM PCDHGB7 FREM2 ARHGEF7 NGLY1 PCDHA8 FUT5 EOMES KRT5 SCAP TP53I3 SH2D4B CCDC134 LAMA4 FRY CDH16 FCGBP MUC5B NXPE4 SMARCA4 BATF2 TAX1BP1 EML1 RAD51 MCRIP2 TUFT1 KCNT1 NT5C3B C14orf119 KNSTRN AFM IPO9 PPP2R5D USP34 ANKFN1 SELP NUDT19 MYH14 PRDM10 AGPAT1 C2CD2L AURKA MMP16 USP2 UBN1 OR4C3 CDK5 AMPH ZNF671 SNX13 COX20 GATA3 RRAGD HPGDS CNKSR2 SH3RF3 PLCB1 TAOK1 CEBPD YTHDC2 RIMS1 TMEM267 F8 NAP1L1 ARPC4-TTLL3 ST7L MANEAL SLC12A8 PCDHB16 CHD2 PRPF8 ACIN1 FEV HSPA12B ZNF440 LRIT1 DLG5 EMID1 MFSD12 POU6F2 DOP1B ARHGEF6 ECSIT USP10 SLC35A2 LCA5L PRKAR1A TCF20 KIAA1210 PTPRK TAF6 PEAK1 SLC26A4 GALNS TEX10 HUNK MAG KRR1 ADH6 IPO7 CNOT10 CELF2 APEX2 NACC2 ZNF436 CIITA PRR12 SCAF8 GLI1 MAP9 BAZ1A DDR1 APBB3 MARCHF2 CPSF1 GRIK2 MAST3 AVPR1A TBC1D12 MAP2K1 PPM1D LCE2D BTBD19 STARD9 USP6NL RALBP1 PWP2 PSMD7 DNAJC11 TGM5 SLC9A2 SLC13A2 PCSK6 CST4 WSB1 TNXB BEND3 AMIGO1 GPR82 ALDH5A1 SDCBP RBFOX1 TPO SLC39A13 ZSCAN18 FAT1 PTGS1 ZNF579 PRRC2A DPF2 DCX ZNF142 EPB41L4B DTL BBOF1 RSU1 LRRC32 TMEM67 PLEKHG3 ABR HELZ2 CENATAC DNAH8 PHF6 PCDHB3 YWHAE PTPRQ USP17L17 SBF1 TNK2 RIC1 CNOT9 NDRG4 ANGPT4 AGRN CHD5 ADAM32 TTC23 GCLC TXNDC11 HYDIN RIPOR3 TGFBR3L RAB7A DOCK1 KCNQ2 ZGRF1 NIT1 KCNJ5 KIAA1549L USP29 DNASE1L2 PRDM6 GREB1L ADCY5 MAGIX CACNA1E PLEC TENM4 CHRNA4 SCRIB WDR26 IRF2BPL KCNH5 NARF PTEN WT1 HECW1 SHANK2 HLA-DRA FHIP2A POC5 UNC80 MLST8 SCN10A CSNK2A1 CLK4 KRT27 OSGEPL1 PUS7 THSD7B WDPCP XRCC6 LYST CNTRL GRK6 TNIK H3-3B DNAH12 SLC39A10 CPZ DNAJA2 DLL4 SLC25A39 ZGPAT FAM184A PPP2R1A CLTC EPB41L3 ZNF681 TRIM67 OR10K2 SERINC5 FASTKD4 SPTB AHCY RNPS1 MAB21L1 TNFRSF6B NRTN CLEC16A SCN2A LMLN STAP2 MAF IQSEC2 HSPA5 BTBD18 RPP40 ORC3 GMPPA AJAP1 DPYD SMG1 PCDHB7 QRSL1 RSPH14 PEX11A EDN1 SRRM2 TOR2A RBM6 PER2 UBC ABHD16A TERT CPSF2 RGS7 BRSK2 AKAP1 LAMA3 RMI1 CDCA8 PRR14L OR2W3 KLHDC10 COL6A1 ROBO2 SLC5A12 LRP2 RNF40 OR52N5 ADGRG1 RUFY1 ZNF28 NFE2L1 GPN2 CDK5RAP3 TNRC6A TLN2 ASNSD1 KLHDC7B CYP26A1 FADS6 FAN1 PLEKHG4 CIMIP2B TBC1D5 MACF1 SP3 KLHL31 CRK ZBED1 SETD5 SPART NCOA2 GABRB2 TNFAIP1 AQP5 PTPN13 SSC4D GTF3C1 TARBP1 TOPORS SYNE1 S1PR1 PIP5K1C SSPN SAGE1 BTBD8 ZNF626 IL25 UNC13A EPPK1 H2AC8 OR9I1 SLC41A2 RREB1 RSPH6A TFAP4 EDC4 RIOK3 TAOK2 SHANK3 NFKBIB MARK3 AGO4 CAMTA1 SYK RAD54L RGL4 NCKAP1L GGA3 OSTM1 SIPA1L3 KLK11 PCDHA5 SLC43A1 TPSAB1 CACNA1B PPA2 GZF1 TRIM8 TRNT1 CNR1 GPD2 ATG2A TIMD4 CYP2A13 HMCN1 REST DNAH5 GAB4 CFAP263 KLHL26 MRPL54 COL6A3 PHGR1 FHOD3 UCHL1 SSR4 DCDC2 NBR1 ZC3HAV1 SLC6A8 DVL1 ZNF841 ZDHHC8 MFNG IGFBP2 ZNF100 CLDN23 DDX1 CYP1A1 TOP1 GNL3L BCL11A CD163L1 DGKA SLC13A1 FRMD4A CPAMD8 RRM2 SLC2A4RG CERT1 KCNJ12 MAST1 CPSF7 RHOBTB2 IQGAP2 EFTUD2 H3C7 MYH4 PCLO ECPAS FN1 NGDN LARGE1 CDH8 ZER1 RELT IQGAP1 KIF5B PIGP KBTBD11 LCP2 PHF1 TMPRSS11A NF1 AMN1 PLEKHD1 HSF1 ARL14EP SUN2 LRRCC1 NCBP3 MCM3AP SRCAP SDR42E1 KRT85 H2AC15 PELP1 NBPF14 MRGPRE GABRR3 MLC1 CLDN5 MTOR PCGF2 MYH3 HIP1 TYK2 ATG16L2 TMEM115 TPTE2 DIP2C ADCY7 ACTN4 BABAM1 HAS3 NR2F1 CIBAR2 TSLP SGF29 NRXN1 ZNF197 H2AC13 SETD6 DCTN3 FTSJ1 PIK3CA ELL2 NOS1 PTPN9 MAP6 ZSWIM8 PLEKHN1 GRID2IP KLHL27 ELP1 TYMS SORCS1 TRAP1 KMT2C HOXA13 DDIAS MTMR12 GNAO1 ZFYVE1 HDAC8 CEP295 CHD1 AP3D1 PRPF3 SLC16A12 NMRK2 RTEL1 KCNA4 OSM DECR1 PASK TMEM131 TULP4 CSMD1 OVCH2 KIF26A TTC38 VPS13D MYBPC1 HSPB3 SLC6A3 MLKL UGP2 ZNF260 METTL24 DLX4 MYH13 RUNX2 PCARE MSTO1 TTC16 MAP1B NOD2 MAN1A1 XIRP1 CMYA5 WWC2 PELO PCDHB14 PLPP6 CPXM2 WNT10A TPI1 TRABD SART1 ABRACL COL27A1 NUP205 STAT3 STAT1 NOTUM USP8 DHDDS PRR5-ARHGAP8 CCDC141 KRTAP4-5 NOL9 TTC39B CASK ZFX RBPJ EGF COL11A1 ATP1A3 SDC3 KBTBD12 CDHR5 CYFIP2 RNF222 SATB1 ERCC4 CCDC68 TBX1 HCN4 RCSD1 ZRANB1 BBS2 GSTCD MAF1 SPIRE2 PLAGL2 PIWIL1 MAVS CAMK2B MET USP28 SEC14L4 ITGB4 PUM2 USP5 ARSD RPS6KA2 LNX1 NCOA6 CYP4F12 SMNDC1 IL21R GINS2 ASIC3 AUTS2 KDM1A RIPK4 ADARB1 LMBRD2 CELA2B DSPP SLC12A5 WASHC5 NCDN NEURL2 SSC5D ARFIP1 SEC63 TUSC1 GDF5 DUSP7 TLCD3B TRAK1 KDM5C MN1 MYO15A COLGALT1 CUBN CSF1 EHMT1 PCDH15 GPAM ATP12A MAGI1 OXR1 ADISSP SON SCAF1 ASXL3 TOMM20L SPOCK2 HNRNPU PRKD2 TRIP10 SLC6A1 TBC1D1 PRKCE RFC1 ESX1 G3BP1 RANBP2 EGLN2 TRIP12 USO1 LIFR SPTBN1 ZNF283 VWA5B2 MROH5 SLFN13 ATP11A C12orf42 NELFE TMEM238 SGCA KRTAP5-1 ARHGEF17 POTEG KCNH1 ALOXE3 ICAM4 NALCN RAB1A H1-5 HERC1 ERVMER34-1 GOLGB1 TRERF1 RBBP8 PI4KA BAIAP2 ZNF646 MBD5 ALG13 ANKRD11 SS18 STK4 FAM43A KCNA7 CISH PRKCB ACE2 ZNG1A MTCL1 FLNA PPP3CA SRSF12 MOCS1 GRIA1 CDK4 LZTS3 MPRIP PIGO NFASC SOX5 GABRB1 GADL1 PAK6 MED23 SLC38A3 PACS2 TRAPPC6A CNP MEGF6 INTS7 NEXMIF CAPN5 LSR HCFC1R1 RELN MCCD1 KCNH4 CACNA1G IQCN CROT F12 ADPGK DENND1A PPP1R13L CYB5R4 KIF3C ZRANB2 TDRD9 CENPE NAPRT PHACTR1 FOXP1 PIP4K2A WHAMM APOB KCNQ3 UBALD1 ZNF143 MPP3 DHRS2 KCNAB2 CA5B AKAP11 TPM3 UGT2B7 VCPIP1 SIX5 ELAPOR2 NELFCD UBTF TSC2 SLC35F3 ZDBF2 PBX3 JAG2 ENG POLR3B CTLA4 GAS2L1 TARS1 CUL1 ABCC8 COL13A1 MTREX ZSWIM5 CALD1 EMC1 INTS13 CPNE2 LARP1 NEUROD2 KBTBD3 NIBAN3 TNPO2 ACTL9 FSCN1 SLC2A1 ZMYM4 CLIP1 COL5A1 LILRA2 MIER2 MYOZ3 BRCA1 PKD1L2 ICOS MIOX LMAN2 COL1A2 CPLANE1 DHX16 FBN1 KIF1A PTPN23 ZNF417 CWC22 CAMLG DDX43 EME1 KIAA0586 NPHS1 ACE BST1 BPIFB6 RASEF AIP XRN1 CES1 ISM1 BTBD1 KIF19 PMPCA PABPC1L ANKRD52 VPS13C SLC26A3 GNL3 ORC6 CDK17 QRICH1 TRAPPC9 RBAK LMNB1 OR10G2 FLRT2 KRTAP4-7 RUNDC1 ATRNL1 SMARCA2 AHCYL2 GEMIN2 CYTH2 BTAF1 CACNA1C TSPAN10 SPC24 AP1M1 PBX1 ARID1A LRP1B RNF17 CHAF1A CACNA1A OBSCN PUM1 ZNF317 COX6A2 ENO1 MTMR3 GNAS XAGE5 ELL PIGU CCL5 TRAM2 PHAX

Column: 13073_2022_1042_MOESM2_ESM.xls-Table_S5-Unnamed_4
Genes (58): MACROD2 SLC25A14 ASGR1 UGT2B7 GLUD2 NMNAT1 GTF3C6 SMC1A DMD PTPRH MTRR ARMH3 NAMPT SP2 PABPC3 TUBA3C FSIP2 TMEM185A HSD17B1 TOP1 GRIA3 DHX40 TAOK1 DCTN1 BNC2 IFNL2 NRAP MNAT1 CDADC1 EXD3 MYT1L WDR36 MECP2 ASAP3 DHTKD1 COL20A1 GRHL3 NRXN1 LTBP2 SDK1 AFG2A SCN2A OR5M3 PRSS3 UBE3A LILRB2 KCNH8 DIAPH3 CEP78 KMT2B ALG10B MYOM2 CPD ITPR1 HRG ZSWIM8 ZSCAN31 OSTN

Column: 13073_2022_1042_MOESM2_ESM.xls-Table_S6-Unnamed_4
Genes (46): LNPEP PRDM1 CHD2 VAT1L CANX ATP6V1H CNTNAP4 DDX43 MEIS2 MLXIP CTNND2 NCKAP1 RC3H2 RERE OR13C2 CSNK2A1 MXD4 TAF4 ARID1B TOGARAM2 OR13A1 MARK2 PRMT8 NXPH1 ABCA3 WDR59 CDH13 MACROD2 OGDHL ORC4 SLC43A2 RXFP2 DHX34 CLPB ATAD2B KMT2C ZNF462 UBR3 CRACDL WDR72 PLD2 NRXN1 USP54 NLRP5 FANCA CSMD1

Column: 13073_2022_1042_MOESM2_ESM.xls-Table_S7-Table_S7_Results_of_DNM_enrichment_analyses_in_the_DNM-enriched_381_genes_including_ATP6V0C; 13073_2022_1042_MOESM2_ESM.xls-Table_S8-Table_S8_DNMs_at_the_381_DNM-enriched_genes_inculding_ATP6V0C
Genes (380): ARF1 NFIB KIDINS220 ITPR1 SYNGAP1 SOX2 SETD1A SPEN ARID2 ZNF148 MSL2 VCP MSL3 MAST3 GABRA1 DNM1L SRCAP FOSL2 TANC2 BAP1 DHX30 SET GNAI1 SMAD2 MIB1 NONO SON PRPF8 SMARCE1 SCN1A RAB14 SATB2 TAOK1 PHF12 ARID1B ATP6V0A1 RANBP17 NFIX UBE3A TSC2 SNAP25 CHAMP1 NEXMIF WDR48 PTCH1 BCOR SPAST XPO1 NRXN1 KCNQ3 SPTBN1 NSD1 KAT6B MEF2C UBR3 NR3C2 DAZAP1 FGFR2 GNB1 YY1 ABL1 PHF6 NAA15 KMT2C NLGN2 FGFR1 BRAF MSI1 USP7 SRRM2 CLTC AMER1 WDFY3 SIN3A CASK PPM1D NAA10 MECP2 KMT5B FBXW7 SLC39A8 GIGYF1 SCN8A DYRK1A DYNC1H1 SOX5 CSNK2B UBTF MYRF NFIA SMC3 MARK2 FBXO11 SMAD4 SATB1 ARHGAP35 DLG4 SLC35A2 FOXG1 CUL4B ADNP CTCF GSK3B SETD5 ADCY5 CACNA1A EFTUD2 GABRB3 ATP6V0C MEIS2 PPP2R1A ACTL6B ATRX IQSEC2 NF1 ZFHX4 KMT2E ZMYND11 KCND3 BCAS3 CHD8 PTPRD ANK3 EBF3 CHMP7 PTPN11 SCN2A CAMTA1 CAMK2G NALCN SLC2A1 CSNK2A1 ZC4H2 CUL3 PHIP SYT1 KMT2B DLL1 PDE4D NUCLEOLIN KDM5B GRIN1 PIP5K1C SETD1B MAP2K1 POU3F3 MYT1L TNPO2 ZMYND8 MYCN DUSP16 AP2S1 WDR26 BICRA TNRC6B GABRG2 PTEN SUPT16H PACS1 QRICH1 KBTBD7 TBR1 HECTD4 PSMC5 HNRNPU THOC2 FBN1 KAT8 ZNF462 KDM6A CBX5 KCNH1 KCNB1 UPF1 KCNMA1 FOXP1 TBL1XR1 ODC1 ZMYM2 MAGEL2 TCF4 WDR45 VAMP2 RORA ZBTB18 CDK13 BRD3 HNRNPD CAMK2A MBD5 SMARCB1 KMT2D KIF11 GNRH2 CTNND1 BRPF1 RAI1 CNOT3 KMT2A H2AC8 ZBTB20 RORB GRIN2A TRIO WAC HDAC8 MMGT1 VEZF1 JAG1 BCL11B SOX10 GRIN2B RESF1 MAFB H4C11 STAG1 CTNNB1 IGFL4 PBX1 PCDH19 ADGRB1 ZMIZ1 KCNA2 MAP3K7 ARHGEF9 ASXL1 KCNE2 GNAS HDAC2 PDCD5 SKI EP300 PPP2CA RPS6KA3 CHD3 CELF2 DOT1L CACNA1G CNOT1 ASXL3 GATAD2B ENO3 PRKAR1B DCX ANK2 RIT1 SPRY2 AHDC1 RFX7 GRIA2 RAC1 G3BP1 ZBTB7A GABRB2 PIK3CA HNRNPK OTX2 MED13L ATP2B2 CDK8 SHANK2 GNAO1 USP9X KCNA1 CTBP1 GRIA1 PPP1CB DPF2 SEMA6B DDX23 SMC1A CHD4 CHD2 PRR12 SRSF1 SPOP RFX3 CNTRL PHF21A KCNQ2 SLC16A2 TRRAP RPL10 TFE3 ZNF292 TCF12 H3-3A SHANK3 PPP2R5D PIK3R1 MED13 SETBP1 PSMC3 MTOR CDKL5 GLI3 COL2A1 CHD5 HUWE1 TCF20 KIF5C NR4A2 TRIM8 OS9 TCF7L2 CFAP410 DDX3X BCL11A CASZ1 KAT6A SMARCA4 ZEB2 KDM1A CIC KDM6B HIVEP2 ZFHX3 HECW2 KDM5C MAF PIK3R2 RBM12 NARS1 PTCHD1 ANKRD11 TAB2 CYFIP2 NKX2-1 SMARCA2 CNKSR2 DNM1 H1-4 EEF1A2 ARID1A TAF1 EHMT1 MN1 CHD7 ASH1L PDHA1 TRIP12 TCF3 KIF1A CLCN4 ELAVL3 REST SETD2 IRF2BPL DNMT3A MED12 GATA3 SOX11 OFD1 NOTCH1 STAG2 NSD2 PUF60 SMAD6 TLK2 CTR9 PCBP2 FOXP2 KCNT2 ZNF644 CACNA1C STXBP1 BLTP2 EIF5A TRAF7 SYNCRIP SCN4A SLC6A1 POGZ PURA AUTS2 KANSL1 ASXL2 ZBTB10 CREBBP ERF

Column: 13073_2022_1042_MOESM2_ESM.xls-Table_S9-Table_S9_Confidence_and_predicted_pathomechanism_of_in_the_52_new_DNM-enriched_genes
Genes (51): SLC39A8 BICRA SUPT16H KBTBD7 RANBP17 KCNA1 RESF1 REST G3BP1 UBR3 DOT1L ELAVL3 XPO1 MAST3 NLGN2 DUSP16 BAP1 BRD3 BLTP2 CBX5 ZBTB10 PSMC3 HDAC2 CHMP7 KCNE2 CTR9 MARK2 BCAS3 WDR48 PDCD5 H2AC8 TCF3 RFX7 PIP5K1C OS9 ADGRB1 ZNF644 CHD5 CFAP410 CNTRL IGFL4 TRIM8 NUCLEOLIN NR3C2 DAZAP1 GSK3B GNRH2 PTPRD RBM12 HECTD4 MSI1
